Paper: PMC11042333
Gene lists read by software from the paper's tables and supplementary files (Rummagene). Names were converted to human gene symbols, whatever the organism studied; row order is not kept.

Column: media-1.pdf-3-Unnamed_0
Genes (10): ATM BEST2 CASC3 DTX3L FANCA HAS2 PAPPA2 RTN4RL1 SMTNL1 TMEM255B
